Source: Rummagene, which extracts columns of genes from supplementary tables. Genes are given as human symbols even where the study used another organism, and not in the table's order.

Genes (14): TNFSF12, LIFR, IL18, CD274, TNFRSF11B, CCL20, SLAMF1, IL10, HGF, CDCP1, CSF1, CCL19, CXCL10, KITLG
Column: v1.xml-TABLE_2-Protein_name; v1.xml-TABLE_4-Proteinsa

Genes (7): IL10, CXCL10, CCL20, IL18, CCL19, HGF, KITLG
Column: v1.xml-TABLE_3-Selected_proteinsa

Paper: PMC11537828
